Gene lists read by software from the paper's tables and supplementary files (Rummagene). Names were converted to human gene symbols, whatever the organism studied; row order is not kept.

Genes (26): FOXA1, LRP1B, SETD2, APC, IGF2R, NCOR2, ATM, POLQ, PKHD1, ERCC6, ZFHX3, FAT1, SPOP, NOTCH1, KMT2D, BRIP1, MTUS1, ROS1, MDC1, FANCM, TP53, KMT2C, SPEN, FAT3, NSD1, BRCA2
Column: 12894_2025_Article_1840.nxml-Table_2-Genetic_alterations

Genes (11): ERCC2, NPM1, MET, PDGFRB, PLCG1, SMO, BCL6, EPHB4, CHEK2, CREBBP, BRCA2
Column: 12894_2025_Article_1840.nxml-Table_4-Unnamed_0

Paper: PMC12257693
